Gene lists read by software from the paper's tables and supplementary files (Rummagene). Names were converted to human gene symbols, whatever the organism studied; row order is not kept.

Genes (17): ATF3, CDK4, CDKN2D, CDKN3, CKS2, CSNK2B, EDF1, FOS, HES1, MAPK13, MED4, MED7, MYF6, RFXANK, STAT1, STK16, TCF21
Column: gkp020.nxml--Potential_substrate_protein
Caption: vectors were obtained by recombination of the above described destination vector with the ORF (**Table 1**)  Comparison of protein SUMOylation by USDDS and UFDSSTAT1p53CRSP9FOSCSNK2BEDF1TCF21ATF3VDRIPSTK16CKS2RFXANKCDK4MAPK13CDKN3CDKN2DMYF6HES1

Paper: PMC2651805
